Paper: PMC5884424 (part 3 of 6)
Gene lists read by software from the paper's tables and supplementary files (Rummagene). Names were converted to human gene symbols, whatever the organism studied; row order is not kept.

Column: NIHMS74384-supplement-Supplementary_table_11.xlsx-deg_MEP_vs_MLP_up-hgnc_id
Caption: relationships, was further analyzed through pairwise comparisons (Fig. 4e, Supplementary Fig. 4e, Supplementary Table 5-**11**)
Genes (927): PUM3 PRIM1 MS4A3 UGGT2 PRPF4 ATP5F1A BOLA3 MRPS9 BANF1 GPI MTIF2 CERS2 FBXO7 CCT2 IPO5 PHGDH MND1 PPT1 GSTZ1 PCCB CLPB PSMD11 RABEPK PDE6D FAM178B EEF1E1 AXL PPA2 GPN1 RPA2 ECHS1 POLE3 MRPL3 ATIC BAG2 CDC123 TMX1 FARSB SLC14A1 C21orf58 RAN SMUG1 MRPL58 MRPS18A PRADC1 PSTPIP2 RDX NFIA ACAT2 LAMTOR1 SNTB1 SAE1 NIPSNAP3A NSDHL COMT FBXO4 TP53 MCM4 SLC39A4 LDHA RTCB POLQ ACO1 CAPZA2 LDHB APOC1 MYB KNSTRN APOOL ALDH1A1 SORD SRSF6 CHD1L PRKACB DNAJC12 INIP C9orf40 NRSN2 KPNA2 ACSM1 MTRF1L STK17B EBNA1BP2 CD40 CDCA7 NUP155 H2AZ1 POLR2H DKC1 RPA1 NASP TOMM22 CBX3 PUS7 TWSG1 C5orf22 KLHL23 CCNB1 ATP6V1A HDAC11 DHFR TUBE1 SLC10A5 RAB3D APIP QARS1 HAT1 SUMF2 SAR1A MRTO4 SLC39A6 CEP20 BRCA1 MPP1 CENPV NAA38 EIF2B1 THOC7 CLEC9A CCDC152 KLHL5 SEPTIN8 TFRC GCDH CHD7 BCL6B GINS1 MRPL51 DDX1 SNRPD3 TAF1B HMGB1 ZNF451 UCP2 KNTC1 SUV39H2 FOXRED2 TECR NPM1 BLVRA NNT GSTM5 ZNF883 OSTC SERINC3 PCNP SRGN KEL CCNC POLD3 SLC29A2 SFXN4 CD59 CSF2RB SEPTIN7 ELOVL5 ESYT1 CPA3 ACAT1 EPOR PLOD2 DUT FHL2 PLAC8 CXADR MRPS10 SNX6 RTF2 HACL1 PRPS1 PSMD8 NBR1 ASH2L CNRIP1 EOGT FCER1A STXBP1 PTEN PRKAR2B EIF2A EIF2S1 AFMID MRPS35 JKAMP COQ3 CFH ERI2 STT3A MCM3 GMPR AHCY TIMMDC1 RPRD1A IDH3B WDR76 MRPL19 PDCD5 ANAPC13 PON2 ABHD14A BZW1 METTL1 PAPSS1 PGAP4 JPT2 NNAT NDUFA2 CISD2 DLGAP5 PARVB PUF60 GATA1 CD164 SEC22B ACADM GPR141 UROD DPH2 SRPRB NME8 S100A4 ZDHHC2 TUBB2A PDIA4 CLNS1A THOC5 CASP3 STMP1 PSMC3 PTPN11 ABCC4 SNAPIN BTN3A3 ERO1A TULP4 PIGW ISOC1 NUDT7 KARS1 RBMX KCTD15 CDK1 SNX2 SHMT2 DARS1 ETAA1 DNAJC6 RYR3 SMIM10 PELO HSPA5 MTHFD2 POLR3F AMHR2 DCAF13 PDZD8 SPC24 CEP15 ARHGEF19 RAD23B SLC25A4 IMPDH2 HDC PNPO NAA80 PARK7 UQCRC1 INO80C MOSPD3 CCNG1 LEPROT NT5DC1 HLTF TALDO1 PCLAF GGCT CDCA7L CRYM HIGD1A CA1 MAPRE1 IMPA1 SRP72 MRPL42 PPP3CA LAMTOR2 TRUB1 EXOSC5 ACAA2 IQGAP3 TPM3 EFTUD2 G6PC3 PSMD14 MYC NQO1 CCT5 TPI1 TOR1AIP1 STON2 TENT5A HMGN4 PNMT NSMCE1 FANCI DDIAS EPGN HAUS4 PPA1 PCMT1 MPHOSPH6 TTC1 SLC3A2 RPA3 SPIN4 AIDA DHRS7 ITM2A B3GNT2 EXOSC3 PSMC4 SEPTIN11 GSS CRYGD MORF4L2 MCM6 POGLUT1 TCF19 PDIA6 ARL6 CEP55 DDOST BUB1B IMPDH1 RCL1 EXO1 NCAPH2 FBN1 THRB GFPT1 GCM1 BSG MGST1 TM7SF3 RFC2 YWHAE METTL25 RNASE1 CENPH MT-CO1 HNRNPA2B1 GALNT14 SSB SCD TPST1 TIPRL GLUL STIP1 FEZ2 HACD3 BDH1 STEAP3 FASTKD2 TIPIN ALG8 ARCN1 MYH10 GMPS CNOT9 FUCA2 HENMT1 CENPK RBBP7 ZNF518B ADK MAD2L1 RHOBTB1 TMPO LARS1 FUCA1 PLOD1 TFR2 FKBP11 RHAG CALM2 MLLT3 YIF1B PPP1R9A PSMA5 PDHA1 RMND5A CCT4 ACTR6 PFKL MICAL2 RAB11A NARS1 ALDH6A1 UBA3 ATXN10 PKIG XRCC6 CCNE2 RABL3 NDUFAB1 MSH2 MDH1 POLE2 ACSM3 SUPT16H GHITM PSMF1 NT5M SRP9 CASP2 DMC1 HNRNPF CST7 LAS1L YWHAZ MLLT11 LYPLA1 FTCDNL1 TMEM126A SLC25A27 GPATCH4 FSTL1 RBBP4 RCBTB1 TMEM106C FHL1 PPM1H EPHX2 ATP5F1B S100A6 FABP5 PGM2 OAZ1 SORBS1 TUBA1B UBE2V2 GNL3 BCAT1 NUSAP1 CENPS DDX39A ERAL1 ECI2 KIF15 ATP6V0A2 WDHD1 DNAJC15 MORN2 LSM5 VWA5A SERPINB1 C8orf88 SETMAR FAM149B1 MYCT1 PEX12 HPGDS PRDX2 MIX23 PIN4 TESMIN FAM171A1 NUDT15 LHFPL2 FRA10AC1 FKBP3 DHRS9 VMP1 GYG2 CDK6 SLC43A3 OGG1 STRN3 TRIM26 CCDC181 RMDN2 PGAM1 ACLY GTF2A2 C2orf66 PTPN7 PDHX GATB ZNF300 MPI ATP7B MTPAP HBD SYNCRIP TEX9 CLDND1 ZEB2 CCNH LRPPRC LYAR ANP32E DEPDC1B PDCD4 GSTM3 DLAT HADH SPCS1 CDC7 SRSF3 GOLGA7 SHMT1 PPP1CB MOCS2 EAF2 CPB1 FREM1 HDAC2 HMGB2 COPS3 MAPK1IP1L MAOA SH3BGRL FANCG KCNQ5 SLC29A1 TCN2 HS2ST1 OAT CREBL2 STAT5A CDC6 ECH1 SOD2 CIAPIN1 MAGED1 TOPBP1 PRPF38A CSNK2A2 PRPS2 RMP64 TWNK G3BP1 FAM124B MRPL48 CCNF CAT MRPL1 SINHCAF RAB7A ZNF426 BUB3 MICU1 TUBA1C RPN2 SLC40A1 SDCBP NME1 YES1 BEX3 ZNF670 ZNF286A CTNNAL1 NT5C3A SDHD TMEM14C RFT1 SHCBP1 MCM2 TXNL1 AK2 CD38 AK4 RPN1 KIT GTF3C6 HELLS UGDH UBA5 KLF9 MSRB3 CHP1 PSMB5 HPS3 MINPP1 EIF4G2 PA2G4 DHX9 THYN1 FASTKD1 STRADB VDAC2 MCM10 TESPA1 INSIG2 PARP1 MECR CCT8 PPIE LANCL2 PHF6 PHTF1 ATXN1 ZNF555 ALDH18A1 CNBP MCM5 PPP5C LSM12 CRACD PIP4K2A GLO1 ZNF367 FOSL1 HBB MIMS2 CYCS PRKAG1 HPRT1 COPS5 POLR3K GINS2 STOML2 CKS1B DCUN1D1 TRIM6 MMGT1 TSN SKIL USP11 TRIM59 CBX5 PMP22 CALU CDK4 TPMT TRH EPRS1 TMEM242 SLC27A2 GNAI1 THBS1 NOP56 RAB38 TTK DLD DSCC1 PLK4 ITGB3BP SLC25A1 DECR1 PLEKHA3 BIRC5 ELOVL1 TCP1 RMND1 SMU1 TIMELESS ZNF155 RANBP1 PPIA BTF3L4 SERPINB6 BCAP29 HSBP1 NEK3 EXOSC7 LRPAP1 PTK2 ETFA TIMCC MRPS22 RRM2 SARS1 NOG DDX10 EIF3J SRSF1 NUP93 SLC35F2 TMEM209 TXLNA PARPBP ALDH1B1 RUVBL1 HSP90AB1 VDAC3 MECOM ADH5 TAFA2 PRDX3 MTHFD1 NIPSNAP1 PMS1 CPPED1 CA2 CLSPN B3GLCT B4GALT2 CCNDBP1 HAUS1 GPKOW GALM CACYBP PTGS1 TNFAIP8 NUP62CL GNAQ HSPA8 BLZF1 DRC8 HSPD1 PNRC2 PEX7 PJA1 GNAI3 NDUFC2 IFT140 VRK1 STXBP6 SLC38A5 ATP6V0A1 ANXA5 MAP7 NOP58 DDX50 ZNF607 ABCE1 EIF4E2 LEPR MS4A2 NET1 RAP2B CAPZA1 KIF2C CDKN3 SRI MMADHC PKM FAM162A UCK2 SSR1 TMEM230 SF3A3 DNA2 RSU1 MEST IARS1 GDI2 RTN3 RRM1 CLGN HBS1L DNAJC8 CHCHD4 PLEKHG1 CRHBP ETV5 NT5DC2 TMEM216 PTH2R SLC22A17 MELK MPV17L2 REC8 ASF1B MAK16 PPP2R1A PDLIM1 GAPDH EIF3M ATP2B4 NMI SMARCA1 TMED2 TBK1 PSMA4 UBL4A CENPW PIGO CTNNBL1 METAP1 TAL1 PPIL1 GATA2 CXCL3 MPC2 CHCHD3 LETM1 ASAP1 MCM7 ANXA1 PLD1 TMEM33 DYNLL1 PGK1 CD36 NOL11 BZW2 MT2A FAAP20 NUDC BUB1 XRCC5 ITGB1 ATG3 NUCB2 PLIN2 SKA2 MTCH2 RIDA CASP6 UBE2C DPAGT1 IKZF2 PLEKHA8 PAICS VBP1 ABCC5 DNMT1 PSD3 DEPDC7 RAD51AP1 PDHB GNG5 NOLC1 RNASEH2A ATP5PB CD84 METTL5 CCNB2 CWC27 SUGT1 TMBIM6 POLD2 NDUFB3 MCRS1 CANX TUFM APOBEC3C CASP9 IDNK FASTKD3 DCPH1 EIF4E ARK2N RPUSD2 VDAC1 SMS MAGED2 STMN1 SMPDL3B BRCA2 HEBP1 ARV1 TARS1 FAM76A TYMS GART SLC39A8 SKAP2 NUP43 KIFAP3 EPDR1 DENND10 ZBTB16 PRSS21 GTPBP4 NDUFS1 PLA2G12A ABRACL STAM ERP44 CUEDC2 UFM1 C11orf58 OGFOD1 HMMR KYAT3 PSMD12 GTF2H5 KHDRBS3 AEBP2 TREML2 PRELID3B BID REXO2 MRPL18 ALDOA LTA4H PRTFDC1 CENPM EREG RUVBL2 ATP5MC1 DLC1 MAP7D3 VMA21 CPVL ANXA7 WDR41 GLRX3 SVOPL ZNF410 PSMC1 CCT7 CCT3 POLR2C ELF1 SEH1L HMGN5 NUP188 DYNC2LI1 CDCA5 ACTB ZNF420 SPCS2 NUCKS1 ZW10 NMT2 DTD1 FAM111B CD55 TADA3 PRKG2 CENPU DTL GFI1B

Column: NIHMS74384-supplement-Supplementary_table_11.xlsx-deg_MEP_vs_MLP_up-hgnc_symbol
Caption: relationships, was further analyzed through pairwise comparisons (Fig. 4e, Supplementary Fig. 4e, Supplementary Table 5-**11**)
Genes (918): HSPA5 PTH2R UGDH MRPL3 SRPRB PARVB TTK UBA5 NIPSNAP3A TUBB2A SMARCA1 FASTKD2 HENMT1 PKIG ARV1 ZNF451 TMEM33 SUV39H2 CD164 TRUB1 OGG1 ZEB2 CTNNAL1 ZDHHC2 CDC123 MCM6 PDCD4 BRCA2 FANCI PRPS1 MIMS2 MS4A3 ATXN10 LANCL2 LARS1 MINPP1 RPN2 ZNF607 MELK LRPPRC ASH2L ZNF555 ZNF426 MMGT1 TTC1 STRADB FSTL1 RAP2B POLR2H MSH2 RYR3 ACSM3 GNL3 MPHOSPH6 DENND10 IQGAP3 DRC8 STOML2 PIP4K2A PELO KIF15 MOSPD3 GATA1 SAE1 CCNE2 IKZF2 TREML2 YWHAE HACL1 STON2 VWA5A PCNP EEF1E1 TESMIN PRELID3B DDX39A CD55 GPI CAPZA2 DPH2 CBX3 MT2A MRPL42 NUP93 STXBP1 CCNG1 RAN SLC38A5 DLD CD40 THRB TECR JKAMP ATP5MC1 PDZD8 APIP CDC7 PLD1 NNT CPB1 FTCDNL1 NSDHL GART VDAC2 HMGN5 SORBS1 GNG5 WDHD1 CALU EAF2 BZW2 FAM111B RTCB GAPDH MCM5 PRPF38A METTL25 ABCE1 EFTUD2 OSTC GGCT ZNF518B ARCN1 INIP PPP5C G3BP1 ABRACL WDR76 RABL3 UBL4A APOBEC3C CSF2RB CEP15 CA1 GTF3C6 CUEDC2 FOSL1 CFH FBXO4 MRPL18 ERO1A SUMF2 ITM2A MDH1 LDHA TESPA1 STMN1 MRPL58 SPC24 TCP1 MGST1 RCBTB1 DCAF13 PPT1 CANX EXO1 LRPAP1 ZBTB16 PPIA ANAPC13 STXBP6 METAP1 RANBP1 VDAC1 FASTKD3 ANXA5 ABCC5 TOPBP1 CNBP FAM178B FAM76A CLPB RFC2 ATXN1 CCNDBP1 RBMX LDHB MRPL51 VDAC3 POLE2 ETAA1 PLAC8 MCM4 THBS1 NMT2 CENPU G6PC3 SHMT2 CDKN3 ADK DNA2 ZNF155 PSMD11 ALDH18A1 EIF2S1 PRPS2 MORF4L2 POLE3 B3GLCT SORD USP11 CDCA5 SLC3A2 KEL MAGED2 YIF1B TALDO1 C2orf66 UQCRC1 VMP1 NOP58 NUP62CL SRP9 POLR2C TMEM126A DLGAP5 CNRIP1 GLUL LAMTOR1 DUT PDLIM1 CAT RPRD1A AMHR2 TCN2 LAMTOR2 PNRC2 PLOD1 CENPK GSTZ1 PCCB PLEKHG1 SRI MAPK1IP1L MYCT1 POLR3F PTPN7 SERPINB6 SLC29A1 PHGDH TIMCC CALM2 SCD DCPH1 REC8 ASF1B DECR1 KHDRBS3 KCTD15 PEX7 PLA2G12A OAZ1 ATP5PB DHFR KIF2C FEZ2 BIRC5 GSS NET1 PUF60 IMPDH1 NUDT15 GPATCH4 THYN1 MSRB3 SETMAR GMPR CPPED1 FABP5 KIT CRYGD COQ3 HAUS1 BUB1 ITGB1 TIMMDC1 S100A6 GLO1 IMPDH2 PNPO GHITM DNAJC8 DKC1 GNAI1 NDUFB3 SMIM10 PPIL1 HMMR HELLS MAD2L1 SMPDL3B DDIAS PTK2 PFKL CEP55 MPC2 PAICS MPV17L2 PLEKHA8 TAF1B HPS3 CLGN POLD2 PUM3 RNASE1 GSTM3 SNRPD3 CRACD SLC27A2 MCM2 HAUS4 SRSF1 GPR141 PRKAG1 CHCHD4 CD38 PGAM1 WDR41 C5orf22 DPAGT1 DDX1 EIF4E2 AEBP2 HSBP1 MTHFD1 PIGO RRM1 TPM3 MRPS35 PAPSS1 HPGDS HSP90AB1 TARS1 GPKOW CA2 ALDOA PIN4 NUDC MAOA HBD NNAT ZNF286A CDK6 ECI2 IMPA1 NOLC1 TCF19 ACAT1 FAM149B1 EIF2A SNX2 LTA4H COPS3 PPA2 SSR1 MRPS10 BSG MOCS2 DNAJC12 CCT3 ISOC1 NUSAP1 FHL1 SLC39A8 ATIC ETFA CENPM FKBP3 IDH3B BLVRA NCAPH2 BCAP29 FOXRED2 HSPA8 POLQ DHRS7 DYNLL1 KIFAP3 RHAG NIPSNAP1 MCM7 PSMC3 HSPD1 LEPR STEAP3 CYCS CWC27 ATP5F1A TMEM106C TRH CCDC152 KLHL23 STAT5A MLLT3 MTCH2 ERP44 CDK4 TPST1 MCRS1 HMGB2 HNRNPF PPP2R1A ARL6 MRPS9 BCL6B EPOR TOMM22 CLEC9A CD59 PDHA1 MCM10 H2AZ1 BAG2 EIF2B1 LEPROT PNMT ATP6V1A GFI1B XRCC6 TPMT B4GALT2 RHOBTB1 SEC22B ALDH6A1 DSCC1 PSMD8 ATP6V0A2 SF3A3 SAR1A MIX23 VMA21 NDUFAB1 RBBP4 BEX3 MYB CENPW ATP7B CENPV HBS1L NOP56 PSMD12 NPM1 ASAP1 BTF3L4 ANXA1 CCT7 OAT GATB ZNF883 ALDH1B1 TIPRL PRIM1 ELOVL1 CDK1 STT3A MS4A2 DNAJC6 PARPBP RAB38 TMED2 CD36 CACYBP TMEM14C FUCA2 TULP4 PCLAF FCER1A GTF2A2 DARS1 BUB1B TRIM6 EIF4G2 RSU1 PHF6 PARP1 UCK2 RTF2 KYAT3 FBXO7 TSN KLF9 PSMD14 MYH10 SMU1 SKA2 METTL1 HDC MRPL48 PSMA4 PON2 PTPN11 SYNCRIP GTPBP4 PSMB5 SPCS1 MICAL2 PDIA6 BOLA3 NDUFS1 RCL1 IDNK PDIA4 PDCD5 SVOPL HDAC2 AHCY SNX6 RDX NBR1 MEST NT5M TM7SF3 UBE2C ZNF300 SMS PSMC4 NT5DC2 PTGS1 DDX10 ACLY MPI MORN2 NUDT7 IARS1 SLC39A6 ATG3 POLD3 ANP32E MAP7D3 RNASEH2A TP53 SRP72 NEK3 ZNF410 BRCA1 C11orf58 SLC10A5 HEBP1 RPA2 NUP188 CISD2 GOLGA7 SEH1L PLK4 LHFPL2 PRDX2 ERAL1 IFT140 C8orf88 TXNL1 STRN3 AIDA DCUN1D1 FAM162A ECH1 PPA1 EPDR1 LYAR CRYM TMX1 RUVBL2 CD84 ERI2 PDHX TWSG1 EREG EIF4E ZNF420 OGFOD1 ACTB ESYT1 EOGT BID HNRNPA2B1 MECR SINHCAF TUBA1C CCNH CCT4 CHP1 HMGB1 FASTKD1 DTD1 GTF2H5 NQO1 TBK1 NASP RPUSD2 EXOSC5 PHTF1 EXOSC7 ZNF670 SNAPIN ETV5 MAPRE1 NSMCE1 SPCS2 HLTF MTRF1L PPP1CB RMDN2 TMBIM6 DHRS9 ATP2B4 SLC40A1 TXLNA FRA10AC1 CHD7 DEPDC7 XRCC5 MPP1 TUBA1B GSTM5 LETM1 RMND1 TNFAIP8 EIF3M DDOST GDI2 C9orf40 PKM SFXN4 SLC25A1 PGM2 S100A4 NDUFA2 PPIE NARS1 MTPAP CASP3 FHL2 MTHFD2 SH3BGRL FANCG PUS7 SDHD CPA3 FREM1 DEPDC1B KNTC1 KPNA2 PCMT1 BDH1 NUCKS1 PDE6D MAP7 AK4 UROD PRPF4 LSM12 MYC RMND5A KARS1 CLNS1A STAM TOR1AIP1 ACSM1 DTL CLSPN CNOT9 CSNK2A2 CASP2 BANF1 CCNB2 DYNC2LI1 NAA38 TMEM209 CASP6 TMEM242 HBB PRDX3 ZW10 KCNQ5 ADH5 TMEM216 MECOM SRSF3 ABHD14A UCP2 SLC25A4 GNAI3 DHX9 ATP5F1B TAL1 NME8 RPA3 BTN3A3 CCNC SKAP2 APOOL RABEPK REXO2 GCM1 UBE2V2 ELF1 FAM171A1 MAGED1 GFPT1 MRTO4 MLLT11 HADH ATP6V0A1 B3GNT2 LSM5 HDAC11 GATA2 TRIM26 NDUFC2 TIPIN NUP155 NT5C3A MRPS18A SSB HAT1 METTL5 AXL MMADHC TMEM230 GINS1 SLC14A1 EPRS1 TENT5A CREBL2 SLC39A4 EPGN PLIN2 NOG ACAA2 ELOVL5 PA2G4 CDCA7 ALDH1A1 THOC7 CIAPIN1 PSTPIP2 TRIM59 RAD51AP1 FARSB ARK2N DNAJC15 RAB11A ZNF367 STMP1 PMS1 SERINC3 TUFM CAPZA1 SOD2 BLZF1 CCDC181 RPA1 SHCBP1 PSD3 KNSTRN FAAP20 MRPL19 RFT1 PLOD2 BZW1 SUPT16H SERPINB1 NUCB2 NT5DC1 RRM2 SPIN4 EBNA1BP2 TADA3 STIP1 TUBE1 MICU1 GALNT14 SDCBP NME1 RUVBL1 AFMID PLEKHA3 ANXA7 CDCA7L LAS1L MAK16 PPP3CA SRGN HACD3 VRK1 GALM PARK7 ECHS1 TPI1 RTN3 POGLUT1 CRHBP DDX50 PGAP4 SUGT1 UFM1 PRSS21 CASP9 PRTFDC1 RMP64 INO80C ACO1 MT-CO1 ACTR6 ACAT2 RPN1 ARHGEF19 COPS5 EXOSC3 GYG2 BUB3 SLC43A3 NMI CXADR GMPS RIDA RAB7A CENPH YWHAZ TMPO PPM1H NOL11 HPRT1 MTIF2 KLHL5 PRKG2 ACADM PTEN MRPS22 PSMC1 RBBP7 RAD23B PRKACB CCT2 TEX9 DMC1 UGGT2 CCT5 CST7 GPN1 SNTB1 FBN1 EIF3J CKS1B SLC35F2 INSIG2 CDC6 PEX12 APOC1 CHCHD3 BCAT1 C21orf58 SLC29A2 LYPLA1 IPO5 DNMT1 HS2ST1 VBP1 CXCL3 GLRX3 GCDH HIGD1A CPVL NUP43 PPP1R9A PGK1 MCM3 CCNB1 GINS2 RAB3D PSMA5 CBX5 PRKAR2B SMUG1 PMP22 AK2 POLR3K DLAT CEP20 FKBP11 PJA1 TFRC ABCC4 PRADC1 THOC5 SHMT1 SLC25A27 MND1 MRPL1 CTNNBL1 DLC1 ITGB3BP PIGW FUCA1 TFR2 PSMF1 EPHX2 SLC22A17 NFIA TYMS PDHB TAFA2 CCT8 COMT NRSN2 TIMELESS ALG8 UBA3 CCNF SRSF6 CHD1L CERS2 GNAQ STK17B CLDND1 HMGN4 SKIL YES1 FAM124B

Column: NIHMS74384-supplement-Supplementary_table_11.xlsx-deg_MEP_vs_CMP_up-Unnamed_0; NIHMS74384-supplement-Supplementary_table_11.xlsx-deg_MEP_vs_CMP_up-hgnc_id; NIHMS74384-supplement-Supplementary_table_11.xlsx-deg_MEP_vs_CMP_up-hgnc_symbol
Caption: relationships, was further analyzed through pairwise comparisons (Fig. 4e, Supplementary Fig. 4e, Supplementary Table 5-**11**)
Genes (8): SHMT1 PLEKHG1 THNSL1 GINS1 RHAG RCC1 TMEM232 NUP62CL

Column: NIHMS74384-supplement-Supplementary_table_11.xlsx-deg_MEP_vs_GMP_up-Unnamed_0; NIHMS74384-supplement-Supplementary_table_11.xlsx-deg_MEP_vs_GMP_up-hgnc_id
Caption: relationships, was further analyzed through pairwise comparisons (Fig. 4e, Supplementary Fig. 4e, Supplementary Table 5-**11**)
Genes (94): CPB1 STXBP6 FLAD1 USP18 CNRIP1 RAB3C CCNF PPIE TDRD7 CDK1 CA1 HBS1L CD164 PSMD14 TAL1 CAB39L HMGCS1 RMDN2 NFIA GAD1 EMP3 FARP2 GALM SPINT1 RYR3 LTBP2 MAOA PLEKHG1 KEL DLGAP5 XK STON2 GPR141 CTNNBL1 CXADR RNASE1 SLC22A17 PIEZO2 CYTL1 RHAG ATP7B CRYM GDPD1 ANK1 STAM MYH10 FBXO7 DAG1 SGIP1 AMHR2 TESPA1 PUF60 PMP22 LEPR AOAH ESCO2 SAYSD1 OXNAD1 SLA S100A4 FREM1 CTNNA1 CD40LG NPL NNAT MINPP1 SPC24 GATA1 FAM178B ADD2 TFR2 NDFIP2 MPP1 SLC14A1 PDZD8 CD40 EPOR RIPOR3 EVA1C ZNF334 REXO2 ASAP1 APOC1 PRDX2 TWNK PLXNA2 TMEM186 DHRS9 PRTFDC1 ZMYND8 MLLT3 HBD ZNF367 CEP55

Column: NIHMS74384-supplement-Supplementary_table_11.xlsx-deg_MEP_vs_GMP_up-hgnc_symbol
Caption: relationships, was further analyzed through pairwise comparisons (Fig. 4e, Supplementary Fig. 4e, Supplementary Table 5-**11**)
Genes (94): PPIE KEL PDZD8 RNASE1 CTNNBL1 LEPR TDRD7 OXNAD1 RAB3C SAYSD1 CEP55 CA1 AMHR2 HMGCS1 FBXO7 ANK1 AOAH FLAD1 EVA1C GALM CD40LG ADD2 ZNF367 ESCO2 USP18 ASAP1 TAL1 DAG1 RMDN2 STXBP6 EPOR PIEZO2 CRYM RYR3 PLEKHG1 NNAT SLC22A17 SLC14A1 NPL CAB39L NDFIP2 CCNF GATA1 STON2 XK CYTL1 GAD1 MICAL2 CDK1 HBD PRTFDC1 PSMD14 DLGAP5 FREM1 PMP22 APOC1 CTNNA1 MPP1 S100A4 PRDX2 TMEM186 EMP3 CXADR STAM MYH10 RIPOR3 ZNF334 FAM178B TFR2 RHAG FARP2 CNRIP1 DHRS9 PUF60 REXO2 PLXNA2 MINPP1 MLLT3 HBS1L SGIP1 SPINT1 GDPD1 CPB1 GPR141 SPC24 LTBP2 NFIA SLA MAOA ZMYND8 CD164 ATP7B CD40 TESPA1

Column: NIHMS74384-supplement-Supplementary_table_6.xlsx-deg_MPP_vs_HSC_up-Unnamed_0; NIHMS74384-supplement-Supplementary_table_6.xlsx-deg_MPP_vs_HSC_up-hgnc_id; NIHMS74384-supplement-Supplementary_table_6.xlsx-deg_MPP_vs_HSC_up-hgnc_symbol
Genes (5): NNAT GATA1 AIRIM HPGDS HAUS6

Column: NIHMS74384-supplement-Supplementary_table_6.xlsx-deg_MPP_vs_LMPP_up-Unnamed_0; NIHMS74384-supplement-Supplementary_table_6.xlsx-deg_MPP_vs_LMPP_up-hgnc_id; NIHMS74384-supplement-Supplementary_table_6.xlsx-deg_MPP_vs_LMPP_up-hgnc_symbol
Genes (73): TPST1 UMPS TRMO GTF3C3 HBD AFAP1L2 CFH FANCI KCNN4 NARS2 FASTKD2 ZNF184 MGP CNRIP1 CPVL CLEC14A MGST1 MYCT1 ASH2L FOSL1 ZNF555 CHD7 RHOB BIRC2 EPOR KCTD15 THNSL1 PLEKHA6 FREM1 GULP1 HYAL3 KIT SYTL4 TCF12 CRHBP AIRIM CRK PLS3 BRIP1 ACSM3 C2orf66 CTNNA1 ZNF883 FHL2 PUDP HEG1 GPR137B CD2BP2 IFI27 TSNAXIP1 MLLT3 TBL3 MECOM PLXDC2 CDR2L EREG STXBP6 EPB42 MACIR SKIL NFIA ARV1 SOX7 ARHGAP20 SLCO4A1 APEX2 CAPN11 CRACD CLU ETV5 TGM2 TXNL4B LCA5L

Column: NIHMS74384-supplement-Supplementary_table_6.xlsx-deg_MPP_vs_MLP_up-Unnamed_0; NIHMS74384-supplement-Supplementary_table_6.xlsx-deg_MPP_vs_MLP_up-hgnc_id
Genes (252): PLOD2 ABCE1 H2BC8 ZBTB16 MGP THUMPD1 MORN2 STON2 ZNF518B ELOVL1 PRPF38A PTK2 TOR1AIP1 C8orf88 CRYGD ARCN1 FAAP20 NFIB PTPRD CASP2 RABEPK ZW10 TBL3 SKAP1 GATA1 KBTBD2 PDCL ASH2L CRHBP LEPROT CPVL MAK16 PJA1 CAPN11 CNN3 TULP4 PPP1CB DGKE BZW2 NT5M STRADB BEX3 FKBP1A DST NR4A1 LTA4H RAP2B GBP4 FREM1 ALDH1A1 VDAC2 CEP20 BCL6B SORL1 NOG SMS AREG ATXN1 ZNF555 VWA5A ARMCX4 SMPDL3B KRT18 NEK3 CALCOCO2 S100A16 RPRD1A RIPK2 ALDH6A1 JPT2 HBS1L PTGS1 ZNF426 ANKRD28 EGR1 ETAA1 KHDRBS3 CHP1 MECOM YWHAE STAT5A CSNK2A2 PDCD4 DTL MSRB3 ZNF226 CERS2 PPP1R9A SERPINB1 IDNK KCTD15 FEZ2 PRKAR2B RMND5A ETV5 SMU1 BRCA2 MPV17L2 CNRIP1 B3GLCT MEST ID3 ELN FHL1 C2orf66 SYPL1 NR6A1 BIRC2 GADD45A SKIL IFI27 MOSPD3 MAGED2 ARL6 MYCT1 FANCG EOGT EPOR PLSCR4 ALDH18A1 ERG EREG GMPR TAL1 KIT SEPTIN2 TGM2 PDIA6 ANP32E ATP6V1A IFT140 PPM1H FGD5 CFH MLLT3 NNMT FOSL1 PLAC8 RPUSD2 MGST1 SAR1A PEX7 TMEM163 LCA5L SARS1 VMP1 EGR3 GNAI3 SLC25A4 FAM171B EHD2 TIMMDC1 HDAC11 CTNNAL1 MCTP1 THRB FAM76A ACTB MRPS18A TSC22D2 RHOBTB1 CLEC9A HIGD1A GSTM5 HEBP1 RRAS CLEC14A METTL25 PRKACB CD55 SERPING1 NFIA FKBP9 IMPA1 C11orf68 SELL EPHX2 PRKD3 SLC35F2 PARVA SESN3 SDCBP PLA2G12A NT5C3A MTMR6 PPIE FCER1A WWTR1 UBA6 PPA1 CCNDBP1 CRIM1 SLCO3A1 RDX IRAK3 ACSS2 GFPT1 KLRG1 HSPD1 MORF4L2 DPYSL2 SNAPIN JAK3 PPP2R5C HSBP1 NNAT CCNH PDE6D BCAT1 TPST1 PON2 PDZD2 AK4 SUGT1 CNOT9 NRSN2 ATP2B4 MPI SPTBN1 CSF3R EXOSC3 DDX10 ANXA5 SLC39A8 HOXB3 PPP2R1A CLIC2 CLU NHSL1 CDR2L MRPL16 USP11 SOCS2 ZNF883 FSTL1 RIN2 PDE1A UGGT2 PREX2 EPGN CENPK YES1 PEA15 SLC25A27 ZEB2 HIF1A SLC38A5 CAT LRRC70 FHL2 TRH ACO1

Column: NIHMS74384-supplement-Supplementary_table_6.xlsx-deg_MPP_vs_MLP_up-hgnc_symbol
Genes (248): FCER1A RHOBTB1 BCL6B DTL TSC22D2 ZNF426 ALDH1A1 CRYGD SERPING1 PLSCR4 DGKE CNRIP1 KRT18 CCNDBP1 MRPL16 ABCE1 ATP6V1A USP11 TULP4 FGD5 TPST1 GNAI3 ANP32E CLIC2 SMS SLC38A5 SLC35F2 HIF1A CSF3R B3GLCT RMND5A MAGED2 SLC25A27 PDZD2 UBA6 PPP1R9A CAT BIRC2 PPP1CB PEA15 ERG KLRG1 CRIM1 THUMPD1 PRKACB SNAPIN EPOR AK4 NNMT CFH ACO1 MGP DST TOR1AIP1 GBP4 MGST1 EPGN NR6A1 TIMMDC1 NFIB ARCN1 EXOSC3 ZEB2 SPTBN1 HSPD1 HSBP1 SDCBP HDAC11 RAP2B CRHBP CNOT9 SORL1 IMPA1 ASH2L SMU1 FAM76A KCTD15 NR4A1 PPM1H SKAP1 MYCT1 RDX SLC25A4 PPP2R1A ZBTB16 BZW2 PRPF38A PRKD3 PPIE ETAA1 FKBP1A DPYSL2 CPVL JAK3 CASP2 ACTB TRH GADD45A KHDRBS3 SKIL SOCS2 SERPINB1 SELL PDE1A ZNF883 ARMCX4 STON2 ANXA5 ARL6 PLA2G12A RIPK2 S100A16 YWHAE ELN PPA1 ELOVL1 TAL1 C8orf88 IFT140 IRAK3 LCA5L ACSS2 KIT MEST IFI27 C2orf66 CDR2L MLLT3 PEX7 IDNK DDX10 NFIA CCNH EOGT RRAS METTL25 PRKAR2B HBS1L EHD2 PTGS1 MPV17L2 ETV5 C11orf68 MCTP1 MORN2 MAK16 PREX2 ATP2B4 PON2 GATA1 CENPK PDCD4 FREM1 VWA5A WWTR1 TMEM163 MOSPD3 SMPDL3B ZNF226 EREG ZW10 ANKRD28 FAM171B FAAP20 STAT5A CLEC9A MORF4L2 AREG CEP20 FHL1 VDAC2 PLOD2 PTK2 PDE6D FOSL1 NRSN2 GSTM5 EGR3 BRCA2 ALDH18A1 PLAC8 ZNF518B GMPR LEPROT RIN2 NHSL1 FEZ2 CSNK2A2 PTPRD MRPS18A CERS2 THRB VMP1 SLCO3A1 MECOM EGR1 STRADB CLU CTNNAL1 BEX3 SYPL1 FHL2 NNAT PDCL KBTBD2 UGGT2 FKBP9 FSTL1 SUGT1 CNN3 GFPT1 LRRC70 PARVA PJA1 MPI MSRB3 RABEPK EPHX2 ID3 HEBP1 CD55 RPUSD2 SAR1A LTA4H CAPN11 HIGD1A CHP1 RPRD1A NT5C3A SLC39A8 NT5M TGM2 TBL3 ALDH6A1 YES1 HOXB3 BCAT1 ZNF555 NEK3 CALCOCO2 ATXN1 PDIA6 FANCG CLEC14A NOG PPP2R5C SESN3 MTMR6

Column: NIHMS74384-supplement-Supplementary_table_6.xlsx-deg_MPP_vs_CMP_up-Unnamed_0; NIHMS74384-supplement-Supplementary_table_6.xlsx-deg_MPP_vs_CMP_up-hgnc_id; NIHMS74384-supplement-Supplementary_table_6.xlsx-deg_MPP_vs_CMP_up-hgnc_symbol
Genes (30): SLC2A5 ARHGAP24 ZNF226 THNSL1 PARVA SULT1E1 IFITM3 ADAM19 CLEC14A GIMAP4 DRC11 NUP62CL AFAP1L2 MGP GBP4 CNTNAP2 GULP1 SAMD4A CLIC2 CSGALNACT1 ARHGAP44 ELAVL4 TGM2 FFAR1 FBXO32 LILRB2 ANXA3 SLC8A1 RRAS CDH2

Column: NIHMS74384-supplement-Supplementary_table_6.xlsx-deg_MPP_vs_GMP_up-Unnamed_0; NIHMS74384-supplement-Supplementary_table_6.xlsx-deg_MPP_vs_GMP_up-hgnc_id
Genes (79): NFIA PIEZO2 CALCRL IL1R1 GDPD1 HLF CAB39L SGIP1 MARCHF2 BTG2 SLC22A17 CD86 SAMD4A MGP RIC3 MLLT3 TGFB1I1 SIRT2 EPOR MECOM HBD OXNAD1 RAPGEF2 AOAH MAGEE1 CRHBP HLA-E NNAT MYCT1 ZMYND8 SKIL SYTL4 PCDH9 SULT1E1 TPM2 PARVA MTUS1 NR4A1 MYL9 BMERB1 ZNF334 ELMO1 RIPOR3 CLEC14A MMRN1 FREM1 CDR2L HIF3A ANXA3 ARHGAP24 NNMT GULP1 CCDC149 NFIB FLT1 TGM2 S100A16 RFTN2 DRC11 MEIS1 ETS1 CTNNA1 GFOD1 IQCN IFI27 TSNAXIP1 TSC22D2 ZNF225 PIR STXBP6 CNTNAP2 ARHGAP20 ZNF394 EVA1C CLIC2 GSTO2 SPINT1 LCA5L GATA3

Column: NIHMS74384-supplement-Supplementary_table_6.xlsx-deg_MPP_vs_GMP_up-hgnc_symbol
Genes (78): MAGEE1 NFIA RAPGEF2 ELMO1 NNMT ZNF225 MEIS1 ARHGAP24 SYTL4 PARVA MMRN1 RFTN2 PCDH9 HIF3A TSC22D2 ZNF394 GSTO2 MYCT1 AOAH RIC3 SIRT2 SULT1E1 SKIL CNTNAP2 TGFB1I1 NFIB S100A16 EPOR CALCRL DRC11 GFOD1 ZMYND8 ZNF334 NR4A1 CAB39L CCDC149 TPM2 FLT1 SLC22A17 HLF GATA3 CRHBP SPINT1 IFI27 NNAT LCA5L STXBP6 TSNAXIP1 CDR2L MTUS1 RIPOR3 HLA-E CD86 PIEZO2 BTG2 OXNAD1 MLLT3 SGIP1 MECOM GDPD1 BMERB1 MGP IL1R1 CLIC2 ARHGAP20 ETS1 PIR IQCN GULP1 FREM1 MYL9 ANXA3 CLEC14A CTNNA1 TGM2 SAMD4A HBD EVA1C

Column: NIHMS74384-supplement-Supplementary_table_6.xlsx-deg_MPP_vs_MEP_up-Unnamed_0
Genes (252): ARRDC2 CD86 DRC11 LGALS3 ZFP36 ID2 ATP8B4 TFPI SLC8A1 NRIP1 SESN1 MLLT3 LDLRAD4 MYO6 ADGRG6 NEGR1 PLEC FBLN5 ARSG SAMD4A FBXW4 MDK LPIN1 MGP EMP2 SULT1B1 RNF125 KRT18 CDKN1A IFI44L TP53INP1 CD52 ELN ARHGAP24 UTRN HLA-F USP36 LPAR6 SLC35E1 JCHAIN GFI1 PIK3CG PAFAH2 TCIM RHPN1 EGR1 TNRC6B FOSL2 ISG20 SPNS3 TOB1 MPO TNFSF8 ARAP2 BAALC SDK2 NPTX2 FLT3 ARPC5L EXTL3 GATA3 CD34 HLX PREX2 SGPL1 SLC2A3 MTMR6 AKAP13 FNBP1 KAT6A ELK3 TXNIP LCK SHE JUP AREG MZB1 JAM2 CYRIA SPINK2 DDX17 GNG11 AMZ1 DAPK1 FGFR1 TNFRSF1B VLDLR ITSN2 APPL2 HBEGF CP GBP2 YPEL5 RFTN2 CLMN DST CXCR4 TRPS1 GULP1 FXYD6 TNFRSF1A DPYSL3 PIK3C2B PHF11 TPM4 MAST4 GJA5 ERG SPTAN1 CDR2L TK2 SHISA2 MMP2 NPDC1 JDP2 GBP4 CD74 SOX7 NLRP1 GUCY1A1 L3MBTL4 PDE4B ATP2B1 MAP2 BAZ2A MEIS1 MCTP1 ECHDC2 CRIP2 SULT1E1 SLC41A2 TMEM140 ID3 CNTNAP2 SORL1 ST3GAL6 RRAS MAP3K8 FOSB FLT1 SELL MYOF SPATS2L CRIM1 ABI3BP IFITM3 CYB5R2 ADAM28 FTH1 BTG2 ZNF233 PTK2B ANKRD44 PARVA GLIPR1 GIMAP4 MTUS1 PDE1A PRDM2 H2BC21 IGF2 JAML PPP2R5C SCAPER CTTNBP2NL NOG HABP4 ME3 ABCA13 ADAM19 INMT CALCOCO2 RAPGEF1 TSC22D3 CSGALNACT1 PRSS2 SLCO3A1 SELENOM HLA-A KLF6 DUSP1 RAB11FIP4 TRIM22 HHEX ARHGAP28 CFI PLAAT3 SYT1 TCF4 FERMT2 LCA5L GNG12 CBL CSF3R PLEKHO1 IRGQ GPR137C ZYX ATP13A2 MYO5C LAPTM5 MSI2 PRKCH SETBP1 OAS2 CALCRL IRF8 HIF3A IL1R1 IFI27 BMP4 PROM1 HLA-B SPP1 ARHGAP44 CD44 AFAP1L2 PIM3 PATJ MAML2 NR3C1 VSIR LILRB2 STARD9 HLA-DQB1 NCALD TNFAIP2 AFF3 HOPX HLF IL32 S100A16 EGR3 SLC2A5 CYTH1 SPTBN1 RCSD1 PTPRB CLEC14A HLA-E GBP3 IDS NUPR1 FOS ZFP36L2 CD99 IL23A LRRFIP1 DUSP6 CYTIP ITM2C ARL4C

Column: NIHMS74384-supplement-Supplementary_table_6.xlsx-deg_MPP_vs_MEP_up-hgnc_id; NIHMS74384-supplement-Supplementary_table_6.xlsx-deg_MPP_vs_MEP_up-hgnc_symbol
Genes (251): ISG20 GNG12 FBLN5 MAP3K8 NCALD FNBP1 EGR1 GPR137C LRRFIP1 SOX7 DPYSL3 KAT6A VSIR CYTIP GIMAP4 ZYX CRIP2 MSI2 STARD9 PHF11 CYB5R2 IRF8 ATP8B4 AFF3 MZB1 FOS HOPX DRC11 HIF3A TRPS1 NEGR1 MGP SLC41A2 PAFAH2 JDP2 JAML IGF2 GBP4 PRSS2 CYRIA CD74 HLF SLCO3A1 IFI44L ADGRG6 EMP2 ARPC5L VLDLR FOSB RAPGEF1 IFITM3 TCF4 TOB1 PLEC NUPR1 CDKN1A ATP2B1 FERMT2 PPP2R5C SPP1 MEIS1 ZFP36 SLC8A1 SPTAN1 ITSN2 IL23A PDE4B CSGALNACT1 INMT CALCRL LDLRAD4 AREG CYTH1 HLA-F CRIM1 AKAP13 ELN KLF6 JCHAIN ID2 ELK3 CBL CDR2L ARHGAP28 GNG11 ID3 TFPI PRDM2 USP36 TNFRSF1B PIK3C2B CALCOCO2 DST PIK3CG SPTBN1 GATA3 MAP2 TRIM22 RCSD1 CNTNAP2 PRKCH S100A16 PATJ UTRN PTPRB IL32 H2BC21 MYOF MTUS1 ST3GAL6 EXTL3 TSC22D3 NPTX2 GUCY1A1 SETBP1 ANKRD44 DUSP6 IDS BAALC RHPN1 TNRC6B ARHGAP24 HBEGF AFAP1L2 ABI3BP AMZ1 ME3 ZNF233 MCTP1 FLT1 TP53INP1 ATP13A2 CD86 FBXW4 MLLT3 DDX17 IRGQ ARAP2 FXYD6 ARRDC2 FGFR1 MDK TNFSF8 ECHDC2 MAST4 NR3C1 LPAR6 ADAM28 TNFAIP2 GULP1 LILRB2 SULT1E1 MPO NRIP1 JAM2 SLC35E1 GBP3 HLA-E LAPTM5 RRAS HHEX ARL4C ZFP36L2 PIM3 NPDC1 MYO5C BAZ2A L3MBTL4 LPIN1 TK2 SLC2A5 PREX2 CXCR4 SDK2 PLAAT3 HLX JUP GJA5 SLC2A3 FTH1 TMEM140 CD99 CD52 ARSG SESN1 FOSL2 HLA-A SELL PLEKHO1 LGALS3 MTMR6 ADAM19 TCIM BMP4 EGR3 BTG2 HABP4 TXNIP CFI HLA-DQB1 OAS2 MYO6 MAML2 TNFRSF1A APPL2 HLA-B GBP2 PDE1A SGPL1 CP TPM4 CD44 NLRP1 RFTN2 GFI1 LCK PARVA ABCA13 SPATS2L FLT3 ARHGAP44 CLMN CLEC14A MMP2 RNF125 DUSP1 PROM1 CD34 DAPK1 SULT1B1 IFI27 SAMD4A CTTNBP2NL ERG KRT18 PTK2B ITM2C SORL1 SYT1 SCAPER IL1R1 YPEL5 LCA5L GLIPR1 RAB11FIP4 SPINK2 SPNS3 NOG SHE CSF3R SHISA2

Column: NIHMS74384-supplement-Supplementary_table_5.xlsx-deg_HSC_vs_MPP_up-Unnamed_0; NIHMS74384-supplement-Supplementary_table_5.xlsx-deg_HSC_vs_MPP_up-hgnc_id; NIHMS74384-supplement-Supplementary_table_5.xlsx-deg_HSC_vs_MPP_up-hgnc_symbol
Caption: any hierarchical relationships, was further analyzed through pairwise comparisons (Fig. 4e, Supplementary Fig. 4e, **Supplementary Table 5**)
Genes (5): SMYD2 GNG2 PRKCB CANX RRP9

Column: NIHMS74384-supplement-Supplementary_table_5.xlsx-deg_HSC_vs_LMPP_up-Unnamed_0; NIHMS74384-supplement-Supplementary_table_5.xlsx-deg_HSC_vs_LMPP_up-hgnc_id; NIHMS74384-supplement-Supplementary_table_5.xlsx-deg_HSC_vs_LMPP_up-hgnc_symbol
Caption: any hierarchical relationships, was further analyzed through pairwise comparisons (Fig. 4e, Supplementary Fig. 4e, **Supplementary Table 5**)
Genes (71): FASTKD2 CTNNA1 MACIR ZNF184 USP15 H1-4 PHACTR1 TXNL4B TWSG1 ATP2B4 AREG HIF3A DLG1 HNRNPLL CXXC1 GPR137B ITGA2 SVOPL CCNH RPP38 PRPF3 MRC2 SOCS2 HMGA2 AP2B1 TC2N FKBP9 MYCT1 CPVL PFN2 NARS2 ARV1 ETV5 PLS3 TTC28 MLLT3 AFAP1L2 KIT MGST1 FREM1 ZNF555 PUDP NFE2L3 CFH NFIA C1GALT1C1 EPB42 FARP2 SYTL4 GADD45A FAAP20 LYSMD1 TPST1 CLIC2 BIRC2 HLF TRMO CRHBP PREX2 HEG1 CLEC14A HYAL3 ARHGEF12 PLXDC2 GLYCTK ARHGAP20 EPOR MDK CLU FOSL1 MECOM

Column: NIHMS74384-supplement-Supplementary_table_5.xlsx-deg_HSC_vs_MLP_up-Unnamed_0; NIHMS74384-supplement-Supplementary_table_5.xlsx-deg_HSC_vs_MLP_up-hgnc_id
Caption: any hierarchical relationships, was further analyzed through pairwise comparisons (Fig. 4e, Supplementary Fig. 4e, **Supplementary Table 5**)
Genes (338): STK26 WSB1 FAM3C UGGT2 TMED5 SLC25A27 ZBTB16 CLDND1 NHSL1 IRAK3 PDIA6 CD84 TULP4 EGR1 PLEKHG4B PDGFC BCL6B NUCB2 IDNK IPO11 THEMIS2 PREX2 GNB4 TMEM123 ATP6V0A1 ATP2B4 FAM171B SERPINB1 HOXB3 RFTN1 SLC35F2 RPUSD2 EAF2 PFN2 SMIM10 SERPING1 LRRC70 MAGED2 EHD2 VMP1 MPL ZNF614 DLK1 CDC7 GALNT14 APLF MORN2 THRB MGST1 B3GNT7 PER2 SAR1A MCTP2 RRAS CREBL2 NMD3 TSC22D2 HEBP1 FSTL1 ACVR2B LGALS8 VWA5A GNAI3 PDE4D SYPL1 STRN3 CAT TRO SMARCA1 NT5C3A RASAL2 HIF1A MDK STAP1 PPA1 BZW2 CD55 UGDH SMU1 MACC1 ETV5 LONRF1 GFPT1 SVOPL SDCBP SKIL DLD GNA13 BRAF FAM111A MBNL1 RNASE1 CCNE2 GLO1 MTIF2 CD109 SLC39A8 YWHAE AREG AASS ZNF10 ARMCX4 PRKAR2B CYRIA MEST PJA2 CSNK2A2 FAAP20 ITM2A EOGT TAPT1 ALDH6A1 CACYBP MLLT3 LTA4H PLAC8 TMEM163 PGK1 AEBP2 RDX PON2 NOG POLR3F FASTKD1 NT5DC2 RABEPK CLINT1 HMGN4 MSRB3 CLEC9A NRSN2 PEAR1 CCNH MYB PRKACB SRSF6 BEX1 PTGS1 CD164 GHITM SORBS1 LATS2 RAP1A SKAP1 SOCS2 TPP2 SLC38A5 SFXN1 MYCT1 ABHD14A FAM124B BCAT1 SPIRE1 ZNF662 PDZD8 NUDT6 CFH CALCOCO2 HLF LDOC1 SRGN ISCA1 RHOBTB1 ANXA7 PPIE PWWP3A EXOSC3 ID3 DPYSL2 SUGT1 GPBP1L1 ARCN1 MIX23 BAG2 JAK3 GYG2 GSTM5 PDZD2 PARP8 ADA2 CCNDBP1 FOXO1 NFIA KBTBD2 PARP9 ST3GAL6 ZNF410 ELN ATP6V1E2 BIRC2 NUP188 STK17B SLCO3A1 TOR1AIP1 RIN2 TPST1 MTMR6 STRADB KLRG1 NFIB MORF4L2 DST PNRC2 MECOM PJA1 SPIN4 RIT1 GADD45A EPGN EID1 SELL PTPN11 MPI SLC39A6 RMP64 ERG GNAI1 FHL1 PELO GTF2H5 ZNF711 CDCA7L TCN2 CRHBP PPM1H ANXA5 YES1 AP2B1 IMPA1 TAFA2 SORL1 LIMCH1 RAB3D TRH CPVL PDE4DIP EGR3 PLEKHA3 THUMPD1 CCDC152 UBA5 EPOR INIP NR4A1 KLF9 NR4A3 NAP1L3 DRAM1 SLC25A32 MCTP1 DGKE GSAP FKBP9 PTPRD PROCR GLYATL2 RMND5A AMFR ALCAM BRCA2 KIT TWSG1 TANC1 NR6A1 ANKRD6 FGD5 NAMPT SNAPIN RAB33B AXL MEIS1 NKAIN2 PPP1CB ZNF555 PTK2 SLC10A5 STON2 TMEM106B DTL TSPYL1 RCBTB1 PHACTR1 AGPAT4 IL6ST HMGA2 NUP155 MOSPD3 FREM1 BEX4 CNN3 KNTC1 BTN3A3 CLIC2 INTS6 CAPN11 BEX3 PPP2R5C CLEC14A SPTBN1 SH2B3 ALG10B PLS3 DIPK1B YWHAZ HSPD1 FOSL1 RIPK2 CCND2 PLA2G12A BORCS5 PPP1R9A TAL1 GBP4 CSF3R USP11 PRPF39 VLDLR CRYGD SNTB1 ALDH1A1 EPHX2 NBR1 ATXN1 LEPROT ATP6V0A2 CEP20 NEK3 NT5M PLOD2 ETAA1 ANKRD28 ZNF426 CRIM1 SLC22A17 SMS PDE6D FHL2 CEMIP2
